Source: Rummagene, which extracts columns of genes from supplementary tables. Genes are given as human symbols even where the study used another organism, and not in the table's order.

Genes (790): ABAT, ABCB1, ABCB11, ABCC1, ABCC9, ABCG2, ABL1, ACACB, ACE, ACE2, ACHE, ACLY, ACP1, ACVRL1, ADA, ADAM12, ADAMTS4, ADAMTS5, ADCY5, ADH1A, ADH1B, ADH1C, ADK, ADORA1, ADORA2A, ADORA3, ADRA2B, ADRA2C, ADRB1, ADRB2, ADRB3, AGL, AHR, AKR1A1, AKR1B1, AKR1B10, AKR1C1, AKR1C2, AKR1C3, AKR1C4, AKT1, AKT2, ALB, ALDH1A1, ALDH2, ALDH3A1, ALDH5A1, ALK, ALOX12, ALOX15, ALOX15B, ALOX5, ALPG, ALPL, AMPD2, AMY1A, AMY2A, ANPEP, AOC1, AOC3, APEX1, APP, AR, ARG1, ASIC3, ATIC, ATP12A, AURKB, AURKC, AVPR1A, AVPR2, AXL, BACE1, BAD, BBOX1, BCHE, BCL2A1, BHMT, BMP1, BRAF, BRS3, C3AR1, CA1, CA12, CA13, CA14, CA2, CA3, CA4, CA5A, CA5B, CA6, CA7, CA9, CAD, CALM1, CAMK2B, CAMKK2, CAPN1, CAPN2, CARM1, CASP1, CASP3, CASP4, CASP6, CASP7, CASP8, CASP9, CASR, CBR1, CBX7, CCKAR, CCKBR, CCNA2, CCNT1, CCR2, CCR4, CCR8, CD22, CD38, CD81, CDA, CDC25A, CDC25B, CDC25C, CDC45, CDK1, CDK5, CDK6, CDK8, CDK9, CES1, CES2, CFB, CFTR, CHAT, CHEK1, CHIA, CHRM1, CHRM2, CHRM3, CHRM4, CHRM5, CHRNA1, CHRNA3, CHRNA4, CHRNA7, CISD1, CLK1, CMA1, CNOT7, CNR1, CNR2, COMT, CPA1, CPA3, CPB1, CPB2, CPN1, CPT2, CREBBP, CSK, CSNK2A1, CSNK2A2, CTBP2, CTRB1, CTRC, CTSA, CTSB, CTSC, CTSD, CTSE, CTSG, CTSH, CTSK, CTSL, CTSS, CTSV, CXCL8, CXCR1, CXCR3, CYP11B1, CYP11B2, CYP17A1, CYP19A1, CYP1A1, CYP1A2, CYP1B1, CYP24A1, CYP26A1, CYP26B1, CYP2A6, CYP2C19, CYP2C9, CYP2D6, CYP3A4, CYP51A1, CYSLTR1, DAGLA, DAO, DAPK1, DBH, DDAH1, DDO, DDOST, DHFR, DHODH, DLG4, DNM1, DNPEP, DPP4, DPP7, DPP8, DPP9, DPYD, DRD1, DRD2, DRD3, DRD4, DRD5, DUSP3, DYRK1A, DYRK1B, DYRK3, EBP, ECE1, EDNRA, EDNRB, EGFR, EGLN1, EGLN2, EGLN3, EIF4H, ELANE, ELAVL1, ENPEP, ENPP2, EP300, EPHA2, EPHA4, EPHA5, EPHB2, EPHX1, EPHX2, ERAP2, ERCC5, ERN1, ESR1, ESR2, ESRRA, ESRRB, ESRRG, EZR, F10, F11, F12, F13A1, F2, F3, F7, FAAH, FABP1, FABP3, FABP4, FABP5, FAP, FCER2, FDFT1, FDPS, FEN1, FFAR1, FFAR4, FGF1, FGF2, FKBP1A, FLT3, FOLH1, FOLR1, FOLR2, FPGS, FPR2, FTO, FUCA1, FURIN, FUT4, FUT7, FYN, G6PD, GAA, GABBR1, GABRA1, GABRA5, GABRR1, GANC, GAPDH, GART, GBA1, GCLC, GDA, GFPT1, GGH, GHSR, GLA, GLB1, GLI1, GLI2, GLO1, GLS, GNPAT, GPBAR1, GPR17, GPR18, GPR35, GPR55, GPR84, GRB2, GRIA1, GRIA2, GRIA4, GRIK1, GRIK2, GRIK3, GRIK5, GRIN1, GRK6, GRM1, GRM2, GRM3, GRM4, GRM6, GRM8, GSK3B, GSR, GSTA1, GSTA2, GSTK1, GSTM1, GSTP1, GUSB, HAO1, HCAR2, HCAR3, HCK, HCRTR1, HCRTR2, HDAC1, HDAC10, HDAC11, HDAC2, HDAC3, HDAC4, HDAC5, HDAC6, HDAC7, HDAC8, HDAC9, HEXA, HEXB, HGFAC, HIF1A, HIF1AN, HK1, HK2, HLA-A, HMGCR, HMOX1, HNF4A, HPGDS, HPRT1, HPSE, HRAS, HRH2, HRH4, HSD11B2, HSD17B1, HSD17B14, HSD17B2, HSD17B3, HSP90AA1, HSP90B1, HSPA1A, HSPA5, HTR1A, HTR1B, HTR1D, HTR1E, HTR2A, HTR2B, HTR2C, HTR4, HTR5A, HTR6, HTT, ICMT, IDE, IDO1, IGF1R, IGF2R, IGFBP1, IGFBP2, IGFBP3, IGFBP4, IGFBP5, IGFBP6, IL1B, IL2, IL6, IL6ST, IMPDH1, IMPDH2, INSR, ITGA2, ITGAV, JUN, KAT2B, KCNA3, KCNA5, KCNJ11, KCNMA1, KCNN4, KDM1A, KDM2A, KDM2B, KDM3A, KDM4A, KDM4B, KDM4C, KDM4D, KDM4E, KDM5A, KDM5B, KDM5C, KDM6B, KDM7A, KDR, KIF11, KIF20A, KISS1R, KLK1, KLK2, KLK3, KLK5, KLK7, KLKB1, KMO, KYAT3, KYNU, L3MBTL3, LANCL2, LAP3, LCK, LDHA, LDHB, LGALS3, LGALS4, LGALS8, LGALS9, LGMN, LIG1, LIPA, LNPEP, LPAR4, LTA4H, LTB4R, LYPLA1, LYPLA2, MAG, MAOA, MAOB, MAP2K1, MAP2K7, MAP3K7, MAPK1, MAPK14, MAPK8, MAPK9, MAPT, MB, MC1R, MC4R, MC5R, MCL1, MDH2, MDM4, MET, METAP1, METAP2, MGAM, MGLL, MIF, MLYCD, MME, MMEL1, MMP1, MMP10, MMP12, MMP13, MMP14, MMP15, MMP16, MMP2, MMP26, MMP3, MMP7, MMP8, MMP9, MPEG1, MPG, MPL, MPO, MT-ND4, MTNR1A, MTNR1B, MYLK, NAAA, NAALAD2, NAE1, NAMPT, NEK2, NEK6, NEU3, NFE2L2, NFKB1, NGFR, NMUR2, NOD2, NOS1, NOS2, NOS3, NOX4, NPC1, NPC1L1, NPY1R, NPY5R, NQO1, NQO2, NR0B2, NR1H2, NR1H3, NR1H4, NR3C1, NR3C2, NR4A1, NTSR1, NUAK1, ODC1, OGA, OPRD1, OPRK1, OPRM1, OTC, OXER1, P2RX1, P2RY12, P4HA1, P4HTM, PAK1, PAM, PARP1, PARP10, PARP14, PARP15, PARP3, PCNA, PCSK6, PCSK7, PDCD4, PDE4B, PDE4D, PDE5A, PDE6A, PDGFRA, PDK1, PEPD, PFKFB3, PFKFB4, PGD, PGF, PHF8, PHLPP2, PIK3C2A, PIK3CG, PIK3R1, PIM1, PIM3, PIN1, PIP5K1C, PKM, PKN1, PLA2G10, PLA2G1B, PLA2G2A, PLA2G2C, PLA2G2D, PLA2G4A, PLA2G4B, PLA2G5, PLA2G7, PLAA, PLAT, PLAU, PLAUR, PLEC, PLG, PNP, PNPO, POLA1, POLB, PON1, PPARA, PPARD, PPARG, PPIA, PPM1B, PREP, PRKAB1, PRKCA, PRKCB, PRKCE, PRKCG, PRKCH, PRKD1, PRSS1, PSMB1, PSMB2, PSMB5, PSMB8, PTAFR, PTGDR2, PTGER1, PTGER2, PTGER3, PTGER4, PTGES, PTGFR, PTGIR, PTGS1, PTGS2, PTK2, PTPN1, PTPN11, PTPN2, PTPN22, PTPN6, PTPRA, PTPRB, PTPRC, PTPRF, PTPRG, PTPRS, PYGB, PYGL, PYGM, QDPR, RAPGEF4, RARA, RARB, RARG, RASGRP1, RBP4, RELA, REN, RHOA, RNASEH1, RNPEP, RORA, RPA1, RPS6KA3, RXRA, RXRB, RXRG, S1PR1, S1PR2, S1PR3, S1PR4, S1PR5, SCN4A, SCN5A, SCNN1A, SELE, SELL, SELP, SENP1, SERPINA6, SERPINE1, SGK1, SHBG, SHH, SI, SIGMAR1, SIRT1, SIRT2, SIRT3, SLC10A1, SLC10A2, SLC13A5, SLC15A1, SLC16A3, SLC18A2, SLC18A3, SLC19A1, SLC1A1, SLC1A2, SLC1A3, SLC1A5, SLC22A12, SLC22A3, SLC22A6, SLC25A20, SLC28A3, SLC2A1, SLC46A1, SLC47A1, SLC47A2, SLC5A1, SLC5A2, SLC5A4, SLC6A11, SLC6A12, SLC6A2, SLC6A3, SLC6A4, SLC7A11, SLC7A5, SLC9A1, SLCO1B1, SMARCA2, SNCA, SOAT1, SPHK1, SPSB2, SRD5A1, SRD5A2, SREBF2, SSTR1, SSTR2, SSTR3, SSTR4, SSTR5, ST3GAL3, ST6GAL1, STAT1, STAT3, STAT6, STK3, STS, SYK, TAAR1, TAAR5, TACR1, TACR2, TACR3, TAS2R31, TBXA2R, TBXAS1, TDO2, TDP1, TDP2, TERT, TGM2, TH, THRA, THRB, TLR4, TLR9, TMPRSS15, TNKS, TNKS2, TOP1, TOP2A, TPMT, TRPM2, TRPM8, TRPV1, TSPO, TTR, TUBB1, TYMS, TYR, UCHL1, UGT2B7, UTS2R, VDR, VEGFA, WEE1, XDH, XIAP, XPNPEP1, XPNPEP2, YWHAG
Column: 41598_2023_38444_MOESM3_ESM.xlsx-Sheet1-Unnamed_1
Caption: by the intersection of the genes obtained from the two databases (Fig. 2) (Table **S3**)  Supplementary Table S3

Genes (28): ADORA3, ALOX15, ALOX5, CD22, CDK9, CYP3A4, DPP4, EP300, F12, F13A1, FCER2, GSTM1, HAO1, HK1, HTR1A, IGFBP3, KDM5C, MAOA, MGAM, NR1H4, NR3C2, OXER1, PGD, POLB, SERPINE1, SLC1A2, SLC22A3, SLC5A1
Column: 41598_2023_38444_MOESM6_ESM.xlsx-Table_S6_PPI_network_topology-Unnamed_5; 41598_2023_38444_MOESM6_ESM.xlsx-Table_S6_PPI_network_topology-Unnamed_7
Caption: receptor (NR1H4) were identified as core targets according to degree values (Fig. 7) (Table **S6**)  Supplementary Table S6

Genes (958): A1CF, A4GNT, ABCA7, ABCB4, ABCB5, ABCG8, ABLIM1, ABTB2, ACTA2, ACTL6B, ACVR1C, ACVRL1, ADAM23, ADAM7, ADAMTS2, ADCY9, ADGRB2, ADGRG3, ADH4, ADIPOR1, ADM, ADORA3, ADRB1, ADTRP, AEBP1, AFAP1L2, AFF3, AGER, AGRN, AIM2, AK8, AKAP10, AKAP12, ALDH8A1, ALOX15, ALOX5, ALOX5AP, AMOTL2, ANKDD1B, ANKK1, ANKLE1, ANKRD18A, ANKRD34B, ANKRD35, ANKRD53, APBB1, APBB3, APCDD1, APIP, APOBEC3D, AQP3, ARC, ARHGAP11A, ARHGAP42, ARHGEF4, ARK2C, ARMCX1, ARPP21, ARVCF, ASB14, ASCL1, ASCL2, ASCL5, ASIC1, ASPRV1, ATN1, ATP10A, ATP6V0C, ATP6V1D, ATP6V1G3, AVIL, AVPI1, B3GALT2, BACH2, BAIAP2, BCL2L1, BCL7A, BEND7, BEST1, BHLHE41, BICD1, BICDL1, BLK, BLNK, BLVRA, BMP2, BNIPL, BORCS8, BRIP1, BSND, BSX, BTBD8, C10orf95, C12orf71, C14orf119, C17orf67, C19orf81, C1QTNF9B, C22orf42, C2orf72, C4BPA, C5orf58, C6orf52, CA2, CA5A, CACHD1, CACNA1E, CACNB3, CACNG6, CALHM6, CALML5, CAMKK1, CAND2, CAPN14, CARD6, CARMIL2, CASR, CATSPER2, CAV3, CAVIN4, CBS, CBY3, CCDC116, CCDC13, CCDC15, CCDC152, CCDC154, CCDC163, CCDC83, CCL23, CCL24, CCL3, CCL3L3, CCNA1, CCNB1, CCND1, CCNI2, CCR10, CCR3, CCR8, CCR9, CD19, CD1D, CD22, CD248, CD27, CD36, CD3E, CD52, CD70, CD72, CD79A, CD79B, CD9, CDHR3, CDK9, CEACAM21, CEBPE, CELSR1, CEP15, CEP70, CFAP92, CHD5, CHGA, CHGB, CHKA, CHST10, CHST13, CHST6, CHSY1, CHURC1, CKAP4, CLASP2, CLC, CLDN24, CLDND2, CLEC17A, CLEC18B, CLEC2A, CLEC2B, CLEC3B, CLEC4C, CLEC4D, CLGN, CLIP3, CLNK, CLVS2, CMTM2, CNKSR1, CNNM1, CNTNAP2, CNTNAP3, CNTNAP3B, COL13A1, COL19A1, COL25A1, COL4A4, COL5A3, COL9A3, COLGALT2, COMMD3-BMI1, COX4I2, CPA2, CPA3, CPSF2, CR1, CR2, CRCT1, CRIP2, CRIP3, CRIPTO, CRX, CRYBA4, CRYGN, CSRNP2, CST2, CTHRC1, CXCL1, CYP26C1, CYP27A1, CYP27B1, CYP2J2, CYP3A4, CYP4F2, CYP4F3, DACH1, DAPK2, DBNDD1, DCANP1, DCHS1, DDX11, DEFB128, DENND5B, DGKA, DGKE, DIPK1B, DLL3, DMRTC1, DNAAF11, DNAI3, DNASE1L2, DNASE1L3, DOK4, DPF2, DPP4, DPY30, DRC1, DRC12, DSC1, DTX1, DUSP16, DUSP2, DUXA, DYNLT3, E2F2, E2F5, EBF1, ECM1, EFEMP2, EFHC1, EFNB2, ELAPOR1, ELL3, ELOVL3, ELOVL4, EML1, EML5, ENOX2, ENPP2, ENPP3, ENTPD2, ENTREP1, EP300, EPAS1, EPB41, EPB41L4A, EPCAM, EPHA1, EPPK1, ERFE, ESRRB, ETV7, EXD2, EXTL2, F11R, F12, F13A1, F2RL2, F5, FA2H, FAAH2, FABP2, FADS2, FAM110A, FAM110C, FAM151B, FAM153A, FAM161B, FAM177B, FAM178B, FAM3B, FAM47E, FAM53A, FANCC, FBLN2, FBP1, FBXL22, FBXO7, FCER1A, FCER2, FCGRT, FCMR, FCRL1, FCRL2, FCRL3, FCRL5, FCRLA, FECH, FGD5, FGF16, FGFBP1, FILIP1L, FKBP14, FLNB, FNIP1, FOXB2, FOXI1, FOXJ1, FRG2C, FRMD4A, FRRS1, FRZB, FSCN3, FTCD, FUT7, GABRR3, GADD45G, GALNT14, GAPDHS, GAREM2, GATA2, GBP6, GCGR, GCSAML, GDPD3, GGN, GLIS2, GM2A, GMFG, GNG3, GNL1, GOLGA8K, GOSR2, GPA33, GPC4, GPD2, GPR15, GPR162, GPR179, GPR27, GPR34, GPRASP1, GPX8, GRHL1, GRIP1, GRTP1, GSTM1, GSTM2, GSTT1, GTF2IRD1, GTSE1, H2AC13, H2AC16, H2AC20, H2AC4, H2BC11, H2BC18, H3C12, H4C1, H4C11, H4C13, H4C4, HABP2, HAGH, HAO1, HAVCR2, HDC, HDHD3, HHLA2, HID1, HINT3, HIRIP3, HK1, HLA-DOB, HLA-DRB5, HOMER3, HOOK1, HRH4, HSD17B6, HTR1A, HYDIN, ICE2, ID4, IDH3A, IFI27L2, IFITM10, IFITM5, IFT140, IGFBP3, IGFBP4, IGFBP7, IGFL1, IGLL1, IGLL5, IGSF9B, IL12RB2, IL17RE, IL1RAPL2, IL23R, IL3RA, IL4, IL40, IL5RA, IMMP1L, INAVA, INSC, INTS7, IQCF3, IRF4, ITGA3, ITGAX, ITGB8, JAKMIP3, JCHAIN, KANK1, KCNA5, KCNG1, KCNIP1, KCNT1, KCTD12, KDELR2, KDM5C, KHDRBS2, KIAA0319, KIF19, KIF24, KIF6, KLC3, KLHDC7A, KLHDC8A, KLHL20, KLHL29, KLHL38, KLRG1, KRT1, KRTAP10-9, LACC1, LAMC3, LAMP3, LARGE2, LCTL, LDB2, LHPP, LILRA5, LILRB2, LIM2, LINGO2, LINGO4, LMOD1, LOC391322, LOXHD1, LPAR2, LPGAT1, LRMDA, LRRC19, LRRC23, LRRC32, LRRC4, LRRC41, LRRN1, LRRN3, LSAMP, LSR, LTBP3, LURAP1, LY6K, LY96, LYPD5, LYPD8, LYRM9, MAGEA8, MAGEB18, MAGED1, MAGED4B, MAOA, MAP2K5, MAPK11, MAPK6, MARCKS, MAST2, MCC, MCCC2, MCPH1, MCTP1, MDC1, MEIS3, MGAM, MGAT3, MGAT4C, MGST2, MLC1, MMEL1, MMP24, MOG, MORN4, MPP3, MPP7, MREG, MRPL2, MS4A2, MS4A3, MS4A4A, MS4A6E, MSRB2, MT1E, MTMR1, MTX1, MYEF2, MYL6, MYO3B, MYOM2, MZB1, N4BP2L1, NACC2, NBPF8, NCR3, NDST1, NEB, NECAB1, NEFH, NEFM, NEIL3, NEK8, NELL2, NET1, NFIL3, NHLH1, NIBAN3, NID1, NIPA2, NKX2-3, NLGN2, NLRP7, NOG, NPAS2, NPRL3, NR1H4, NR3C2, NR6A1, NRBP2, NRG1, NSDHL, NT5E, NT5M, NTRK1, NTSR2, NUP62CL, NUTM2G, OAS3, OLFML1, OLFML3, OLIG1, OLIG2, OOSP1, OPLAH, OR10C1, OR10G4, OR12D3, OR1N1, OR1Q1, OR2T11, OR2T4, OR2W3, OR4K17, OR4N4, OR51I2, OR5T3, OR8B8, OSBPL10, OSBPL1A, OSBPL5, OSTF1, OTOL1, OVGP1, OXCT1, OXER1, P2RX3, P2RX5, P3H2, PACC1, PACRGL, PACSIN1, PADI6, PAGE2, PALM, PALM2AKAP2, PAQR5, PAQR7, PARM1, PBOV1, PCARE, PCDH15, PCDHGB6, PDE8B, PDE9A, PDGFB, PDGFRA, PDZD8, PEG10, PER1, PER3, PFAS, PGD, PGM2, PGS1, PHGDH, PHKA1, PHLDA3, PHYHD1, PI16, PI4K2A, PITPNM2, PITPNM3, PLAAT3, PLD4, PLEK2, PLEKHG1, PLIN4, PLK1, PLPP3, PLPP7, PLPPR3, PLVAP, PMEPA1, PMS1, POGLUT2, POLB, POLI, POLR1G, POU6F1, PPP1R10, PPP1R12B, PPP1R14D, PPP2R2C, PPP4R4, PRAC1, PRAG1, PRDM14, PRELID2, PRELP, PRKAR1B, PROC, PROK2, PRR15L, PRR20B, PRRT1, PRSS21, PRXL2A, PSMD4, PSMF1, PSPH, PTGDR2, PTK2B, PTP4A3, PXMP4, QPCT, RAB26, RAB3B, RAB5IF, RAI2, RASD1, RASSF8, RBM20, RCN1, RCN3, RCOR2, REEP1, RFC1, RGN, RGS19, RGS2, RHEX, RIC3, RIMBP3, RIMS1, RLN1, RNASE2, RNASE7, RNF10, RNF144A, RNF170, RNF182, RNF207, RNFT1, RP1L1, RPH3AL, RPL32, RPS6KA2, RRAD, RS1, RSPH4A, RSPO4, RTL4, RUNX2, RUNX3, S100A12, S100A8, S100A9, S100B, S1PR3, SACK1H, SALL2, SAMD7, SCAMP5, SCART1, SCFD2, SCGB3A2, SEL1L2, SELENOI, SEMG1, SERPINB7, SERPINE1, SERPINF1, SFRP5, SGMS1, SH2D1B, SH2D4B, SH3PXD2A, SH3RF1, SHB, SHISAL2A, SHQ1, SIGLEC5, SIK1, SIPA1L3, SIT1, SLAMF8, SLC17A3, SLC1A2, SLC22A1, SLC22A25, SLC22A3, SLC22A4, SLC25A39, SLC26A6, SLC27A2, SLC27A4, SLC33A2, SLC35F3, SLC3A1, SLC41A3, SLC45A3, SLC52A1, SLC5A1, SLC5A10, SLC60A1, SLC7A3, SLC7A6, SLC7A8, SLCO4A1, SLCO4C1, SLFN12, SLIT2, SMAD5, SMARCB1, SMARCD3, SMIM3, SMPD3, SMPDL3A, SMTNL1, SOBP, SOCS1, SOFU1, SPATA12, SPDYE3, SPDYE8, SPIB, SPINK2, SPNS2, SPOCK2, SPON1, SPP1, SPP2, SPRY1, SPTBN1, SRGAP1, SRGN, SRPK1, SRRD, SRSF12, SRXN1, SSX3, ST6GALNAC1, ST6GALNAC3, STAC3, STK24, STMND1, STOX1, STRADB, STX10, STX19, SULF2, SULT1B1, SYBU, SYS1, SYT2, TAAR8, TADA2B, TAF6L, TANGO6, TARP, TAS1R1, TAS2R4, TAS2R41, TBC1D2, TBKBP1, TCF4, TCF7, TCN2, TDRD9, TEF, TEKT2, TEKT4, TENM3, TENT5B, TFAP4, TFCP2, TFCP2L1, TG, TGFBR1, THEM4, THUMPD2, TIFAB, TJP3, TLCD2, TLCD3A, TLE1, TLR6, TMCC2, TMEM144, TMEM17, TMEM170B, TMEM176B, TMEM204, TMEM236, TMEM256, TMEM45B, TMEM54, TMEM70, TMEM91, TMOD1, TNFRSF12A, TNFRSF13B, TNFRSF13C, TNFRSF17, TNFRSF18, TNFRSF21, TNFSF4, TNK2, TNNC1, TNNI2, TNNT1, TOP6BL, TP53I11, TPPP3, TPT1, TRABD2A, TRAF3, TRDMT1, TRIM4, TRIM49D2, TRIM51, TRIM64B, TRPM6, TSGA10, TSHZ2, TSHZ3, TSPAN15, TSPAN7, TTLL12, TXN, TXNDC5, TXNL4B, TXNRD2, TYRO3, TYW2, UBE2NL, UGT2B11, UGT8, UQCR11, URB1, UROC1, USH1C, USP18, USP36, USP53, UST, UTS2, VASH1, VAX1, VGF, VLDLR, VNN1, VSIG4, VSTM2B, VTN, WDR13, WDR86, WFDC8, WIPI1, WNT1, WNT10A, WNT7A, XAGE3, YBX3, YTHDC1, ZBTB42, ZC2HC1B, ZC3H12C, ZDHHC19, ZFAT, ZFP37, ZG16, ZMIZ1, ZMYND15, ZNF175, ZNF177, ZNF202, ZNF208, ZNF280B, ZNF362, ZNF396, ZNF428, ZNF469, ZNF512B, ZNF514, ZNF551, ZNF618, ZNF680, ZNF770, ZNF772, ZNF776, ZNF785, ZNF837, ZNRF1, ZP1, ZSWIM5, ZSWIM9
Column: 41598_2023_38444_MOESM4_ESM.xlsx-Sheet1-id; 41598_2023_38444_MOESM4_ESM.xlsx-Sheet2-Unnamed_1
Caption: genes. Next, 1908 DEGs were reconstructed by merging and removing duplicates (Fig. 4) (Table **S4**)  Supplementary Table S4

Paper: PMC10336060 (part 2 of 2)
